Paper: PMC9448736 (part 3 of 3)
Gene lists read by software from the paper's tables and supplementary files (Rummagene). Names were converted to human gene symbols, whatever the organism studied; row order is not kept.

Column: 41467_2022_32976_MOESM6_ESM.xlsx-DEMs-Ensembl_gene_ID
Caption: From the transcriptomic data, we identified 1**3**  Supplementary Data 3
Genes (1091): HDHD3, SLC6A12, ELN, PRKCZ, PHYH, KL, SSTR1, AKAP1, ACADS, PCSK5, MAP2K3, MAGI1, BEX2, BPI, AGRN, TGM5, AKR7A3, PDZK1IP1, MLPH, CHP1, ADH1B, ATOH8, HSPB7, AIFM2, FZD1, SP110, OTOGL, MUC13, RNF31, F3, AIRE, F2RL1, LAD1, ELF3, RCAN1, GDF15, PCK1, CALB2, FAM20A, PGD, SLC7A7, INSR, CYP4F3, KCNMB2, SHPK, GJB1, RAB32, SCD, MCF2L, ABCB1, CRABP2, STAT5A, AFP, SLC5A12, ISLR, CLDN11, ELOVL7, PLD1, PHETA1, MT1M, SLC20A1, DMD, ADGRG1, GADD45B, PLP2, PTGR1, ISLR2, MACIR, CKAP2, APOA1, GREM1, AGMO, TAP1, HP, GPX4, DHCR7, SLC6A8, MTHFS, MAOA, BIN2, TAS1R2, RHOB, C4B, TDO2, CEACAM1, PRUNE1, MT1E, NQO2, PPP1R3C, SAMD9L, CFI, AQP8, FER1L6, CYP27A1, AKR7L, NDC80, SPATA6L, TEP1, GRHL1, LIPH, TAT, FAM25A, SEMA3B, ANKRD1, MYBPC1, BPHL, SKAP2, CES2, SERPINA6, CCL3, CENPE, SLC25A5, RGS2, LRG1, ANO2, FAM107A, PSG5, FGA, ADAMTSL1, GCKR, C11orf86, SLC19A3, SPON1, MX2, ASPM, ISG15, ASAP3, UHRF1, WDR62, IL31RA, CD46, CHST3, ABCA1, SLC6A13, PLEK2, SYT6, TCF7L2, HPGD, ACY1, BCAM, SAA1, OSMR, HAPLN1, TLR3, GUCA2B, IRF9, CCL17, SLC38A3, DEPDC1, ADAM12, PARP12, PCSK9, NCAPH, NEURL1B, LOX, KRT34, SLC2A14, EXO1, INCENP, ADM, SPP2, SPSB1, HLA-C, GAB2, TRIM21, CDC20, LRRD1, PHGDH, DHRS3, THBD, HAO2, SNTG2, KLK6, NKX3-1, ARHGAP42, C20orf141, PDZK1, NES, BCL6, IL1B, OASL, SLC16A4, PTX3, SLC41A2, DHRS2, SAMD9, GALNT15, PLK2, HLA-A, TNFRSF10D, KIF14, PNPT1, HS6ST1, RBM43, SLC40A1, IFITM2, APOD, CAT, KNSTRN, SESTD1, NUSAP1, ANLN, HAS2, GBP1, SYT12, SAA4, GOLT1A, MYBL1, PLAC8, HIP1, F11R, ITGA8, CIDEC, TRIB3, PGPEP1, C3, SDC1, CA12, ACBD4, FHL1, PIP, SHISAL1, CHPT1, NEK2, SERPINA1, SCIN, S100A4, HGD, MBL2, MLXIPL, IDH1, SCUBE3, TSPAN2, FATE1, ABCA7, OAF, CCL2, IFITM3, C6, BUB1B, HHIP, FANCD2, LMBRD1, TPMT, SYT4, CDKN2C, PLEKHA2, DKK1, ACVRL1, TNFSF13B, CHRNB3, TMPO, HSD17B11, DGAT2, NPC1, REC8, BMF, KIF23, RRM2, PEG10, H2AX, CCN4, HMGN2, TIMELESS, MTUS1, CDKN3, FNDC1, OLFML1, TEX11, ARHGEF2, HSPA1A, MAFK, ZC3HAV1, IYD, ABCD4, SMIM3, JUP, CSF3, COBLL1, SYPL2, KLK7, ZWINT, GALNT6, C1RL, IRF7, LMO2, CDCA8, CTH, HKDC1, FAM111B, LOXL2, LPXN, MVD, PSG1, AURKA, PTTG1, GABRA5, MSMO1, FGG, OR56B1, OAS2, TMCC3, ASF1B, CLEC2D, TNFSF11, CDC45, CDCA5, FGGY, CRISPLD2, COMP, SLC38A5, MAN1A1, PYGL, MOXD1, PKD2L1, FSTL3, BRIP1, C1orf115, C1QTNF5, CCL4, RNF186, HMGA2, TRIM56, TCF19, IFIT3, APOB, LLGL2, IFI44, STAT2, GSR, LRRC15, TSKU, DMTN, SYNPR, WFDC3, TEX35, JAG1, ALB, TRANK1, NELL2, PDK4, FCRL6, MMP27, TYRO3, DDX60L, HSD11B1, ARHGEF16, NHS, LMNB1, FGFR4, TTC22, GDA, CKAP4, NOTCH1, ARL6IP5, FGFRL1, PRLR, ACAD10, HJURP, NTS, UBA7, LAMB3, PXDN, CD36, FGL1, GAL3ST1, TRMT9B, PAEP, SULF1, TIMP4, ALDH2, PLPP4, IFI27, ABLIM1, CAPN8, ABCA4, SMAD3, TPP1, NKAIN2, RETSAT, IFNL1, FAM187A, AQP3, APOH, NPC2, AP1M2, PPP2R2C, COL21A1, TREX1, GPM6B, AIM2, APOA2, CYP4F2, NTM, OCEL1, CRYBG1, PRC1, ZC3H10, ADGRD1, TIPE3, RACGAP1, ADA, SEPTIN4, APOL3, MX1, FCGRT, TPX2, OAS3, QPRT, PIMREG, TNFAIP3, GCGR, CACNA1I, ELFN2, ST20-MTHFS, SLC4A8, MARCKSL1, HPD, MKI67, ABCG2, SLCO2A1, STAT4, PEX5L, PNP, CFB, FMO3, USP18, BATF2, PADI4, VTN, RBM24, RASSF6, BUB1, CPQ, SMAD6, LHFPL2, TMEM37, VWCE, FHIT, PLSCR1, MST1, LTBP2, PDLIM7, ACSS1, KIF20B, TSGA10IP, TLCD4-RWDD3, MFAP5, SAMD11, CIT, RXFP4, CEACAM21, SMAD9, OGFR, AREL1, SOX17, CYP4F12, CD34, CYP4F8, XPNPEP2, CCNB1, DBI, CFH, TP63, TM4SF18, TLCD4, ERICH4, LMOD1, TNNT2, PTPRF, ADGRG6, DNAAF11, VPS13A, IFFO2, KYNU, ADH4, GPRC5A, CERS2, TRIM25, C17orf58, CREB5, CCNA2, GYG2, RTP4, C1R, HIP1R, TUFT1, BTG2, AIG1, NEDD9, APOBEC3G, CGB8, CCN2, XIRP1, MYBL2, DEPDC1B, GARIN2, MAP2, SP100, GPR68, STATH, UGT1A9, EPHA2, GBP4, PSRC1, KCTD12, COL8A2, SKA3, CNN1, ACOX1, HLA-B, ATP6V0A1, CPA4, BAIAP2, AOX1, SUSD4, PHTF2, SDAD1, PECAM1, KCNJ16, PCBD1, PORCN, SULT1C2, CGNL1, RNF213, DBN1, NEIL3, GOLGA8F, PECR, SERINC2, ETV7, NID2, FOSL2, RASSF3, TMC6, APOL6, COL5A1, C9, CD81, DIO1, FOXF1, TEC, GFPT2, TMEM106A, RPS6KA1, PLP1, ATP2A3, TIPARP, TNFAIP2, ACHE, DCX, CKS2, MTARC1, NTMT2, ANGPTL4, KRTAP4-2, SKA1, LAPTM5, CX3CL1, IL7R, HMOX1, ARHGEF28, CKB, SHANK1, SCOC, CAMK2B, PRKD2, EFL1, LGI1, MYOM3, PARP14, SUSD2, PAGE4, TMIGD1, CCL26, SERPINB2, ADIRF, MYOZ3, NEGR1, PLEKHA4, LCE1C, TDRD7, DHRS1, IQGAP3, MCM10, PDE2A, MAFF, DDX39A, ITGA4, SERPINE1, SH3TC1, PLK1, DLGAP5, MYBPC2, PLXNA4, HBEGF, AMIGO2, ISG20, OTULINL, TM4SF1, HMMR, SMLR1, CES3, FABP1, PLXNA2, COL15A1, ATAD2, ABHD4, MT2A, MXRA5, SAT1, CLDN4, CAMK2N1, GSTA2, P2RX4, CDK18, H2AZ1, C2, RUBCNL, LGALS9, CFHR1, GABARAPL1, ABTB2, PRKCH, COL9A3, ABCC3, MYOC, PHLDB2, ARL5B, PLA1A, SLC1A1, TSPAN12, EDIL3, PODXL, APOC1, NAAA, UNC13A, PIK3AP1, CNRIP1, EBP, AKAP12, ITGB6, TLR2, KLK4, RDH8, IGFBP3, PLCB4, HERC5, ATRIP, CRABP1, EHF, LGALS3BP, VWF, SERPING1, LDLR, NLRC5, CD7, ECT2, TRIM22, SLC13A5, SAA2, DST, NEDD4, GAS2L3, ABCC6, PLCXD2, RND3, IFIT1, SLC25A1, KRT78, CYP2B6, CENPN, CXCL6, EPHB1, CDK15, CYP51A1, CREB3L3, PLAAT2, G6PC1, UGT1A4, THY1, FMO1, SAPCD2, RAB8B, TPCN1, ATP2B1, ZNFX1, ID1, INSIG1, HLF, TNFAIP6, FAM3B, SDC4, ARHGAP11A, CXCL8, UGT1A7, URAD, ZC3H12A, IFI6, AKR1A1, MXRA8, PPP1R14D, UPK1B, MELK, TF, ARRDC4, NMB, NSD2, CEMIP, RBP4, ANXA8L1, P3H2, ENPEP, STRA6, SLC22A11, HMCES, NPC1L1, TMEM41A, TRPV1, ZNF189, NRIP3, PLSCR2, ZPLD1, LBH, LOXL1, DHX58, IRAK3, ADAM28, NDRG4, CRP, IFIT2, APOL2, CAPN6, TRIM2, IL6, IFNB1, MTTP, CCL4L2, VNN2, FABP5, NOX4, PML, PLK4, UBE2C, IFI35, TGFB2, LMO1, OPTN, GRB14, COXFA4L3, CDH2, UGT1A8, HMGCS1, MREG, CFAP95, ZCCHC2, BLZF1, MCF2, KIF11, CXCL10, FYB2, SIDT2, KANK2, OSBPL5, STK38L, PLEKHA7, ETNPPL, CMPK2, GCNT2, SHCBP1, COL13A1, EIF2AK2, HSD17B13, TNFSF9, PRODH2, PALMD, SACK1D, ADAMTS15, AXL, CUBN, SPN, LIMK1, CDH18, PHOSPHO1, FMO2, VASH2, MT1X, PANX3, KSR1, DTX3L, PSG4, SELENBP1, NFE2L1, TENT5A, TMEM135, STC2, DHCR24, TRIM29, HIBADH, VEGFC, SECTM1, UGT1A6, TNMD, GSG1, TMEM86A, CLEC4E, ANGPTL2, GBP5, DNAAF19, JMY, PDE11A, MND1, SYTL2, DDX60, CD274, GRIK2, SNTB1, CAV1, ALDH1A2, POSTN, SLC25A20, SLC1A2, FBN2, MEGF6, SLCO2B1, GSDME, CXCL14, ALDH4A1, PKMYT1, MYO3B, SEBOX, PLCXD1, CPED1, RASD1, SYNJ2, CYP1A1, SELENOP, DMRT2, MEI1, ADAMTS1, SHH, HNF1A, HELZ2, MBNL2, CTDSP1, LBP, RAPGEF5, NR1H3, MGST1, APCDD1L, CFHR2, SEMA6C, PMAIP1, CCNF, OLFML3, IL18R1, CTSS, CDH20, AFM, SULF2, HNF4A, PCDH10, HSD17B3, KCNG1, CLSPN, MAF, TOP2A, KNL1, A1CF, RAC2, TGM2, TK1, IRS2, TROAP, SREBF2, CAMK1G, GLYAT, NNMT, H2AC6, TMC1, G0S2, C2orf80, FGB, FCGR2A, DAB2, NMI, TMT1A, SEMA4G, RASSF2, POLQ, HAAO, CYP1B1, EFEMP1, IL2RG, CDX2, CFAP65, CCL13, PSG2, PKD1L2, LIF, NTSR1, NCAPG, LCN12, SRPX2, MACC1, ENTPD4, PTGER1, RBM47, IL33, PIK3R5, TSTD1, SGO2, KITLG, KIF18B, DIO2, AK5, UGT1A10, ZNF469, APOE, FUT6, LYRM1, CKAP2L, GNB4, MYD88, COL5A3, GPAT3, PLAU, CCL20, TAGLN, LY6E, MDGA1, KDR, CDCA3, RSAD2, TNS3, ESM1, CEACAM20, HERC6, WWTR1, DIAPH3, TMCO2, TM4SF20, ASS1, SERPINI1, PTGS1, NUF2, ABHD14A, DRGX, ESYT1, SLC12A6, VCAN, ICAM1, BRCA2, ABHD2, IFITM1, TSPAN8, SOX13, PIM1, SMC4, HMGB2, ZMAT4, ITPR1, HMGCR, ABHD14A-ACY1, TNFRSF21, EPSTI1, SLC30A10, RTTN, CDK1, DEPDC7, VCAM1, FSCN1, LGALS3, SLC14A1, SLC2A5, BST2, MMP16, FAM9C, GNG11, DPP4, ALKAL2, AKR1C8, GLYATL1, GAL, ANTXR1, C1QTNF1, IFI44L, IGFBP2, UGT1A1, GCH1, IFIH1, IL32, FKBP5, IL33R, ATF3, SLA, NLGN1, SLC9A7, HLA-F, MID1IP1, ITGA11, CHI3L2, RECQL4, PLA2G1B, MYO15B, SAA2-SAA4, CYP2F1, FABP3, EPHB2, AURKB, APOBEC3F, HMGA1, CCL5, CDC42EP3, WNT5A, CEP55, PLAT, RGS3, ABCC2, HPS5, RCL1, APOL1, KIAA0513, CLRN3, MFSD2A, XAF1, AGT, STMN1, VGLL3, SORD, AKR1B10, SVEP1, BEND7, NSDHL, BIRC3, GABRR3, TEX55, TIMP3, CIART, DCLK1, CDT1, MFRP, FAP, RAB34, KIFC3, CPNE7, KLC4, LIMS2, GPD1, FDPS, CENPF, NCAPG2, ST3GAL6, BIRC5, NHERF4, TNFSF10, EHHADH, FAM13C, AHCYL1, TACC3, MINDY1, RWDD3, TMEM63B, MAD2L1, ATP2B4, IRF6, PLIN5, TMEM239, BCAP31, TTK, MLIP, GK, HHLA2, PDGFD, GOLGA8G, SCARA3, BSDC1, NKAIN4, MRAP2, PRRT1B, USP53, TMEM252, SERPINB10, NOTCH3, EML6, KIFC1, RRM1, SLC38A11, FRK, ACKR3, IFIT5

Column: 41467_2022_32976_MOESM6_ESM.xlsx-DEMs-Gene_name
Caption: From the transcriptomic data, we identified 1**3**  Supplementary Data 3
Genes (1095): ADAM28, ABCC6, GADD45B, LCN12, COL13A1, HSD17B11, LAMB3, SPN, LBP, PAGE4, CLSPN, GDF15, ANO2, PLK1, AGMO, CCL4L2, FCRL6, IL1B, IL18R1, CIDEC, CERS2, SAA2, LIPH, KRT34, ZCCHC2, BEX2, IQGAP3, CDKN2C, PRUNE1, TEC, AOX1, ITGA4, NCAPG, GFPT2, SMAD3, SLC6A13, IRF6, LTBP2, TRIM22, XIRP1, SLC16A4, JMY, TLR2, MVD, CCL4, SIDT2, PNPT1, PHTF2, PPP1R14D, LIMS2, OR56B1, PAK6, SCUBE3, ADAMTS1, PDLIM7, MUC13, SPP2, IFIT1, CDK18, SLC6A12, TM4SF18, TNFRSF10D, PSG4, PRKCH, AURKA, PTX3, ABCA7, NID2, ANXA8L1, POSTN, NELL2, RAB32, PLAT, STAT2, C1QTNF1, C3, CYP4F3, FAM111B, ANLN, ISG15, HAS2, AGT, NPC1L1, PTGS1, IRF9, DPP4, NMI, HP, SCOC, PLK2, IYD, SEMA6C, SERINC2, APOBEC3F, P3H2, APOH, HNF4A, FGGY, AKR1A1, SPATA6L, IFNL1, LRRC15, MAFF, UGT1A6, OTULINL, IL33, HLF, ACVRL1, OAF, MCF2L, PECR, AIRE, CNRIP1, PSRC1, ATP2A3, TRIB3, GAL, RACGAP1, C1R, EBP, ABLIM1, CDCA3, TACC3, UGT1A1, IFIH1, NSD2, CFHR1, TMEM37, SOX13, H2AC6, ANGPTL2, MYOM3, TROAP, DHCR7, SAA1, TRANK1, PTPRF, SLC25A20, STRA6, TYRO3, BRCA2, AXL, PLEKHA7, AK5, THBD, SHCBP1, SLC41A2, HMGA2, BRIP1, SLC1A1, F3, PCBD1, VPS13A, ERICH4, OCEL1, CACNA1I, ABCG2, ZNF189, LGI1, NKAIN4, SNTB1, FGG, RRM2, PYGL, KITLG, SLC14A1, KANK2, SERPINA1, ATP6V0A1, TNNT2, SYNPR, HAPLN1, UGT1A10, GAB2, GALNT15, PADI4, ST20-MTHFS, GOLGA8G, DHRS1, KLK7, SP100, BUB1, RAPGEF5, CX3CL1, PIP, RRM1, QPRT, RGS2, UHRF1, GDA, KNL1, IFI6, ATAD2, SERPINB10, BPI, CDH20, KIF14, CCNA2, TRMT9B, PRODH2, NCAPH, SLC5A12, CENPE, VGLL3, OPTN, NTMT2, PKMYT1, ATRIP, DIAPH3, IFITM2, MST1, CAPN8, ASF1B, CHST3, LCE1C, GABRR3, SELENBP1, CD274, KNSTRN, SLCO2B1, PTGER1, STK38L, ADGRD1, ABCA4, COL15A1, HPS5, DCLK1, REC8, CES2, CPQ, RBP4, BIRC5, XAF1, EPSTI1, UGT1A5, HPD, PLEK2, LMO1, PLA1A, TRIM2, BTG2, JAG1, CYP27A1, LMNB1, CLDN11, INSIG1, DKK1, MID1IP1, LPXN, GSR, IGFBP2, SKA1, TPMT, PDGFD, PLCXD1, HERC6, CDH18, CDKN3, TMEM41A, FYB2, SERPINB2, CHI3L2, PDE2A, LAD1, TIPARP, TSPAN2, VNN2, CAPN6, IFI27, LY6E, TIMELESS, TGM5, AQP3, SAPCD2, ARHGEF28, IL31RA, CAMK2N1, ADGRG1, HMMR, NHS, MYO15B, IFI44L, EPHA2, NUF2, AKAP1, TMEM86A, CLEC2D, KRTAP4-2, GBP1, STC2, KDR, LBH, TNS3, MEGF6, LGALS3BP, MYD88, SMC4, KL, MEI1, USP18, HLA-F, DTX3L, WDR62, OLFML1, HMGN2, MT1E, SORD, ITPR1, CYP1B1, TRIM21, GRHL1, SHH, OAS2, TNFSF11, EDIL3, GLYATL1, IDH1, FMO2, PALMD, GPX4, MND1, FAM9C, PIK3AP1, BST2, NMB, CCL13, NEDD9, PLEKHA4, CFAP95, CRABP1, VASH2, RTP4, HSD17B13, COL8A2, CENPF, GAS2L3, ATP2B1, RND3, CD81, KLK4, PNP, SAA4, RUBCNL, ETNPPL, MYBL2, HHIP, TAS1R2, SERPINI1, P2RX4, NFE2L1, CXCL8, NRIP3, PLIN5, COL5A1, SULF1, FGFRL1, KLK6, APOL3, PSG2, TNFRSF21, CAT, IL6, CRISPLD2, ZNF469, CAMK1G, AMIGO2, TM4SF20, SLC1A2, VCAM1, ISLR2, ADGRG6, UGT1A7, ETV7, RNF186, TSPAN12, SYTL2, LOXL2, SESTD1, ICAM1, ACOX1, GCH1, SAMD9, PAEP, LIMK1, CAMK2B, EHF, TMC6, CYP2B6, FCGR2A, FCGRT, G6PC1, ST3GAL6, GNG11, CYP51A1, CXCL6, OTOGL, APOE, LRG1, HHLA2, CDC42EP3, SERPINE1, MX2, FCGR2C, TREX1, PCK1, PRC1, EHHADH, KIF18B, ABHD4, AURKB, PCSK5, DGAT2, TLCD4-RWDD3, NEURL1B, APOD, MBNL2, ABCA1, GK, SOX17, TLCD4, MAD2L1, AIFM2, RSAD2, TGM2, CLRN3, DIO1, NLGN1, SLC30A10, NOTCH3, VCAN, SMAD6, LMO2, CHN2, TEX35, UGT1A8, CFHR2, PXDN, DBI, CDC20, RECQL4, TNFSF13B, COBLL1, RASSF2, SECTM1, TMEM135, RASD1, GARIN2, ASPM, PARP14, ENTPD4, CDX2, ISLR, EXO1, RXFP4, FDPS, MAFK, TEX11, TCF19, HS6ST1, TMEM63B, ARHGAP42, MT1X, HLA-C, FAM13C, CGNL1, SCIN, CCN4, APOL1, PEG10, H2AZ1, SLC22A11, MMP16, GCNT2, MLIP, TRIM25, ENPEP, MAOA, DEPDC1B, SEBOX, SDC4, CKB, SERPING1, S100A4, APOL2, DAB2, PLP1, AFP, DDX39A, HMGA1, KIF20B, CPED1, TP63, AKR7A3, VTN, NCAPG2, GPRC5A, FABP3, DEPDC1, EPHB2, ELOVL7, ACBD4, BUB1B, CKAP2L, HMOX1, FSTL3, CALB2, SMAD9, HERC5, APOL6, RBM47, DLGAP5, C9, RDH8, H2AX, SVEP1, UBA7, FAP, LGALS9, AREL1, RAC2, CHRNB3, CEMIP, MYBPC1, MELK, RNF213, IFNB1, CES3, GABARAPL1, AQP8, AHCYL1, MYOZ3, FABP5, PSG5, COL21A1, A1CF, BMF, CDCA8, EFEMP1, TNFAIP6, TMIGD1, SUSD2, NTSR1, ASAP3, NEGR1, BIRC3, KLC4, INSR, PORCN, ITGA11, MACC1, KCNMB2, BATF2, KSR1, SERPINA6, RNF31, ADIRF, MAF, CENPN, PPP1R3C, SREBF2, NKX3-1, AIM2, RPS6KA1, PHETA1, DNAAF11, PLXNA4, HLA-A, CREB3L3, LDLR, SLC25A1, OSBPL5, RBM24, ZC3H12A, FGB, GPAT3, SMIM3, CRABP2, KIAA0513, C11orf86, MTTP, NR1H3, RETSAT, FZD1, COL9A3, PLAC8, C1QTNF5, FANCD2, IL32, PLPP4, TSTD1, UGT1A4, MLPH, BIN2, TOP2A, SHISAL1, WFDC3, SDC1, CHPT1, SLC38A3, CHP1, HMGCS1, CCL3, GSDME, AKR1C8, CPNE7, FHIT, FAM107A, MARCKSL1, SLC9A7, OLFML3, ITGB6, ARHGEF2, MCF2, ESM1, AGRN, VWF, HMGCR, CFI, ASS1, AFM, CEACAM1, CPA4, GJB1, PIK3R5, ABTB2, TUFT1, ARHGEF16, TAT, SKA3, GREM1, CGB8, FMO3, CTDSP1, DEPDC7, HIP1, ADA, LOX, SEMA3B, RCL1, TK1, MACIR, CDK15, CXCL10, COMP, NOTCH1, FATE1, AKR7L, OASL, F2RL1, TAGLN, EFL1, ISG20, SDAD1, CFH, RBM43, PMAIP1, ELFN2, TSPAN8, MFRP, LOXL1, PIM1, DCX, DDX60, CDT1, SPSB1, FMO1, PDE11A, ARHGAP11A, FNDC1, NES, ALDH2, LHFPL2, TRPV1, PLD1, TSKU, MYBL1, ACHE, ECT2, CD34, THY1, SSTR1, MT2A, PLK4, HAO2, DHCR24, TMCO2, AKAP12, HJURP, PGPEP1, GCKR, HDHD3, TEX55, NPC1, TSGA10IP, GBP4, ADAMTS15, SLC38A11, BCL6, GSTA2, PPP2R2C, ZC3HAV1, CYP4F8, GPD1, NHERF4, ADM, FGL1, MXRA8, OSMR, KIF23, NDRG4, PARP12, CCL26, GABRA5, ABHD2, MAGI1, C2orf80, UPK1B, IFI44, EML6, ZNFX1, SUSD4, CDC45, ELF3, ADAMTSL1, SLC13A5, F11R, PLCXD2, EPHB1, MTARC1, APOC1, IGFBP3, STAT4, PTGR1, UBE2C, SRPX2, FRK, SYT6, SYPL2, ACSS1, SYT12, PIMREG, SCARA3, CXCL14, SELENOP, SHPK, TMEM106A, DHRS2, PLP2, MXRA5, HELZ2, RAB8B, FSCN1, MLXIPL, WWTR1, CKS2, LLGL2, DST, TMC1, IL7R, FGFR4, NPC2, KIFC1, TRIM56, AIG1, FOXF1, PLSCR1, SLC20A1, TM4SF1, CCNB1, NEIL3, LIF, CFB, PKD1L2, GYG2, SH3TC1, PHOSPHO1, TCF7L2, EIF2AK2, IFIT2, MT1M, SLC40A1, SLC7A7, GAL3ST1, HMGB2, CLDN4, CUBN, IFIT3, ZWINT, SLC4A8, ANTXR1, APOB, BEND7, IFITM1, CTH, FKBP5, UNC13A, SEPTIN4, LAPTM5, POLQ, FGA, BUB1B-PAK6, FAM20A, KIF11, PRKCZ, TMEM252, PLEKHA2, GLYAT, BSDC1, CCL20, ADH4, C2, SYNJ2, CYP4F2, BCAP31, CCL17, PECAM1, ESYT1, CA12, NOX4, HIBADH, BPHL, RWDD3, MX1, FABP1, NSDHL, KYNU, NTM, TNFAIP3, PRKD2, MCM10, CRP, ALDH1A2, UGT1A3, SCD, PRLR, AP1M2, TIMP4, CIART, CDH2, MAN1A1, TLR3, LGALS3, KCNG1, MOXD1, COL5A3, MSMO1, FUT6, CEACAM20, BCAM, PDZK1IP1, CSF3, PEX5L, DDX60L, STMN1, CCN2, ANKRD1, SP110, IFFO2, ALB, HNF1A, TDRD7, SLC2A14, SAMD9L, TDO2, STATH, ACY1, GSG1, NEDD4, HSPB7, JUP, IFI35, AKR1B10, ATF3, IRAK3, ZC3H10, SPON1, ID1, APOA1, ATP2B4, ALDH4A1, PLSCR2, ABCC3, BAIAP2, ZPLD1, PHLDB2, PHGDH, RTTN, ADH1B, FER1L6, MBL2, FHL1, RAB34, TNMD, PSG1, CCNF, BLZF1, RGS3, HBEGF, SLC6A8, C20orf141, SULF2, DBN1, SLC38A5, GOLT1A, DIO2, FOSL2, CFAP65, MFSD2A, MRAP2, ATOH8, APCDD1L, PLXNA2, TPCN1, NEK2, GRIK2, ELN, ABCD4, SGO2, C4B, LRRD1, NUSAP1, ACKR3, ADAM12, CD7, HPGD, TPP1, TNFSF9, TRIM29, KCTD12, TMPO, MTHFS, DHRS3, SAMD11, IL2RG, SEMA4G, TPX2, APOA2, RASSF3, IRF7, GBP5, CEACAM21, CEP55, OGFR, TMT1A, TF, SHANK1, NKAIN2, MINDY1, HIP1R, MYO3B, CDK1, CREB5, HGD, IRS2, NNMT, MAP2, HLA-B, PTTG1, GUCA2B, SLC12A6, DNAAF19, TEP1, NDC80, MDGA1, IL33R, ZMAT4, ARL6IP5, C6, ABCC2, CD46, LMBRD1, CIT, SULT1C2, ABHD14A, CYP4F12, PDZK1, TENT5A, KIFC3, PANX3, MYBPC2, TMEM239, CCL5, HSPA1A, MFAP5, GALNT6, FBN2, ALKAL2, TAP1, PLAAT2, TMCC3, DMTN, RCAN1, MTUS1, COXFA4L3, ABHD14A-ACY1, ACAD10, C17orf58, GRB14, TGFB2, APOBEC3G, PGD, ITGA8, CMPK2, ANGPTL4, GPM6B, G0S2, CYP1A1, XPNPEP2, TNFAIP2, MYOC, CTSS, SLA, GCGR, NAAA, IFITM3, SLC2A5, CCL2, VEGFC, SMLR1, NTS, USP53, PML, SLCO2A1, PODXL, GNB4, DMD, HSD17B3, FAM187A, DMRT2, GPR68, CKAP4, C1RL, CD36, HKDC1, STAT5A, PCDH10, HAAO, MKI67, ABCB1, CNN1, PDK4, UGT1A9, GOLGA8F, SKAP2, MMP27, SAA2-SAA4, LMOD1, KCNJ16, KRT78, SLC19A3, CYP2F1, IFIT5, TIPE3, SYT4, SAT1, HMCES, NLRC5, TIMP3, MGST1, C1orf115, TNFSF10, LYRM1, SACK1D, DRGX, CKAP2, OAS3, URAD, SNTG2, NQO2, FAM25A, MAP2K3, DHX58, RASSF6, PKD2L1, WNT5A, RHOB, TTC22, CDCA5, VWCE, CAV1, INCENP, PCSK9, HSD11B1, ARRDC4, PLCB4, PLAU, MREG, ARL5B, FAM3B, ACADS, SLC25A5, CLEC4E, TTK, PLA2G1B, PHYH

Column: 41467_2022_32976_MOESM6_ESM.xlsx-DRPs-Gene_name
Caption: From the transcriptomic data, we identified 1**3**  Supplementary Data 3
Genes (348): DSN1, MAP7D1, TP53I11, RBM7, RPAP1, JCAD, RPP38, PRKACB, PARVA, UTRN, PTTG2, TMEM200A, NHERF1, FLNB, IRF2BP2, AHNAK2, EEF2, ILF3, LRP1, LAYN, MTMR12, CWC27, NTSR1, IGF2BP2, EPB41L3, TNS1, IFIH1, MARCKS, MAGED2, ARAP3, SBNO1, RPS6, STMN1, PDE8B, RRM2, ANKHD1, TUBA3E, BCKDK, MX1, PALM2AKAP2, TNS3, STIP1, FILIP1L, DSP, PPP1R18, GPSM2, MTMR1, STOM, TAGLN, OCIAD1, UFD1, RALGPS2, VIM, MYPN, API5, GEMIN5, CAP1, SP100, GPR39, CCDC85A, AK5, LMO7, CHD2, HAS2, LMNA, RPL15, PAICS, PTPRF, DTX3L, XRCC6, DNMBP, RAB3B, ANAPC2, TAGLN2, SACK1G, PLXNB3, PML, EIF4EBP1, VASP, TBC1D4, TUBA1C, NEXN, PPP3CB, SH2D4A, DBNL, STAT1, GAPDH, TP53BP2, SLC2A10, MPRIP, SYNPO2, CTTN, KIF1C, NUF2, DAB2, BICC1, BAD, MAP4, AKAP12, MAP1A, KPNA3, KNL1, SHROOM3, CD248, SPTBN1, RB1, MINDY1, ALK, HNF1A, KCNQ5, OSBP, TGFB1I1, KANK2, PXDC1, STIM1, EIF4G1, ARHGEF40, TPX2, MYBBP1A, PPP6R3, ATXN10, NUCLEOLIN, CCN4, CHAF1B, RIMS1, TP53BP1, LIMD2, SPAG9, UBE2E3, LMCD1, SLC20A1, MAP1S, MKI67, NUCB1, RPL4, CNOT12, PTPN14, ZNF148, KIF13B, LARP4B, CMPK1, KCTD5, HNRNPA2B1, CLIP2, CNST, YBX3, FLNC, RAF1, AHNAK, PTTG1, TRIO, TLN1, MPDZ, IQGAP3, UBAP2L, SSB, STK39, CHP1, RBM39, KIF4A, GLG1, MAP1B, MXRA8, KLC2, RC3H2, PLEC, ZFP36L1, PPP1R12A, SLC38A10, TNFAIP3, NFATC4, NAV1, EIF4B, MAP3K4, WIZ, ERC2, DYNC2I1, ERC1, OAS2, LIMA1, DDX21, KCNK2, SCRIB, CFL1, RPL29, RIOK3, RAPH1, GOLGB1, HMGA1, RECK, SGO2, IRS2, MELK, BACC1, NCAPG, CDK13, SLC4A7, CTNND1, LMNB2, GEM, FHL2, RAD23A, KCNQ4, NEDD1, TACC3, FOXC2, ANLN, LIG1, GJA1, KIF13A, INCENP, DPYSL2, PRKACA, CIT, LMNB1, NFKB1, TOP2A, ZYX, RASA4, RPL19, RFLNB, IGF2BP3, GPSM1, SCD, CAMKK1, EHBP1, NFIC, PDE8A, RPS27, BOD1L1, CEP170, IRAG1, MLPH, PDLIM4, TUBA1B, CDCA8, SLC4A10, CEP41, TUBA3C, BCL2L13, CGNL1, HNRNPA3, PRKACG, SAFB, SRPRA, DHCR7, WASHC2A, HLA-A, RAB3IL1, MAP4K5, SEPTIN9, SNX17, HSD17B4, SRRM1, H1-5, CDC42EP1, RBIS, TSC1, CEP128, PHF3, HABP4, PPIP5K2, EFHD2, SGTB, XIRP1, TCOF1, NUP98, HNF4A, DBN1, PRDX2, SAFB2, MYH10, FERMT2, CLDN11, PRKCE, TFDP1, GOLM1, OGFR, EEF2K, PDS5B, RPS27L, RPL34, DSTN, PSMA5, SMTN, PIMREG, ANXA2, PLEKHG5, ARHGAP11A, CMC2, ANTXR1, SLC9D1, INA, GOLGA4, HNRNPD, SH3PXD2A, CAVIN1, FMN2, ERBIN, CLIP1, LBH, CALD1, STX1A, RASSF1, TIAM1, SIPA1L1, PYGB, PEA15, CAMK2D, ADAR, DNMT1, PTPN2, MAP2K4, HNRNPA1L2, MCM2, CSRP1, MDH1, CC2D1A, ELOA, ABCA1, SPATS2L, DOCK10, C1orf198, RASA4B, ABLIM3, SSH1, HNRNPA1, REPS2, SAMHD1, BAG3, CDC42EP3, MACF1, PACS1, PPFIBP1, FRYL, SLC2A6, ABCC3, RANGAP1, WASHC2C, NES, UBE2T, C1R, AHSG, FLNA, DKC1, TUBA1A, CKAP5, FOXK1
